Source: Rummagene, which extracts columns of genes from supplementary tables. Genes are given as human symbols even where the study used another organism, and not in the table's order.

Genes (27): TNPO3 SGCG POMGNT2 TTN LAMA2 TCAP PLEC FKRP HMGCR DAG1 POMT1 SGCD DNAJB6 TRIM32 FKTN ANO5 JAG2 TRAPPC11 SGCB POGLUT1 GMPPB SGCA DYSF HNRNPDL CAPN3 POPDC3 POMT2
Column: ijms-26-08832.nxml-Table_1-Gene

Genes (28): POGLUT1 ANO5 POPDC1 DYSF TRAPPC11 HNRNPDL FKRP TNPO3 HMGCR CRPPA POPDC3 POMT1 PLEC TCAP SGCB POMGNT1 SGCD POMT2 SGCA DNAJB6 TTN TRIM32 JAG2 DAG1 CAPN3 GMPPB SGCG FKTN
Column: ijms-26-08832.nxml-Table_1-Abbreviation

Paper: PMC12469501
